Paper: PMC9011332
Gene lists read by software from the paper's tables and supplementary files (Rummagene). Names were converted to human gene symbols, whatever the organism studied; row order is not kept.

Column: fnbeh-16-847410.nxml--Unnamed_0
Caption: method and normalized by the GAPDH expression. The used primer sequences were shown in **Table 1**  ∣ Primer sequences for RT-PCRGAPDHBDNFMAO-BTHDATCOMTMAO-AD1RD2R longD2R shortTPH2GAT1NMDAR1AChECDNFGDNF
Genes (13): TPH2, TH, MAOA, GDNF, SLC6A3, GRIN1, DRD1, CDNF, BDNF, COMT, SLC6A1, GAPDH, MAOB
